Source: Rummagene, which extracts columns of genes from supplementary tables. Genes are given as human symbols even where the study used another organism, and not in the table's order.

Genes (6): MX2 RIGI MX1 IFIT1 ISG15 GAPDH
Column: aem.00774-25.nxml-TABLE_2-Unnamed_0

Paper: PMC12442357
